Source: Rummagene, which extracts columns of genes from supplementary tables. Genes are given as human symbols even where the study used another organism, and not in the table's order.

Genes (8): CASZ1, ICMT, MYO5B, CDH18, TMCC2, BPHL, PLXNA2, ENPP3
Column: 41598_2023_39103_MOESM3_ESM.docx-0-Gene
Caption: Supplementary Tables

Genes (67): NUMA1, REN, SH2B3, AGT, PRKCA, ADD1, ACE, TLE1, PLCD3, CYP11B2, CAMK1D, FTO, ADRB1, CLCN6, CYP2C9, CYP3A4, NOS1AP, CACNA1C, PTGER3, FUT4, STK39, GNB3, TANC2, NOS3, NPHS1, SCNN1G, CSMD1, CHIC2, ALDH1A2, LDLR, PLA2G4A, GALNT2, PROX1, LRRC15, CYP3A5, NR3C2, FGF5, YEATS4, WNK1, PRCP, NR1H3, EBF1, ACY3, TCF7L2, SLC25A31, ABO, KCNJ1, FGD5, PTGS2, LUC7L2, MOV10, GRK4, PTPRD, APOB, ABCB1, SLC14A2, ROCK1, GPR83, AGTR1, VEGFA, MMP3, HFE, APCDD1, NEDD4L, PICALM, CACNB2, BDKRB2
Column: 41598_2023_39103_MOESM3_ESM.docx-1-Gene
Caption: Supplementary Tables

Paper: PMC10362004
